Source: Rummagene, which extracts columns of genes from supplementary tables. Genes are given as human symbols even where the study used another organism, and not in the table's order.

Genes (5): SOD3, NUDT1, TXNDC12, ALDH1L2, POLR2J
Column: antioxidants-14-01121.nxml-Table_2-Target

Paper: PMC12466395
